Paper: PMC10930763
Source: Rummagene, which extracts columns of genes from supplementary tables. Genes are given as human symbols even where the study used another organism, and not in the table's order.

Column: diagnostics-14-00462.nxml-Table_2-Gene
Genes (36): CCNB2 PIMREG CCNB1 GAPDH PLK4 SACK1D TYMS CDCA5 ESYT3 CDCA3 ANLN HJURP CCNA2 SLC15A2 CDKL2 DEPDC1B ZNF540 BIRC5 TK1 DLGAP5 TPX2 VEGFD MELK SKA1 SAPCD2 DEPDC1 HLF CHIA RRM2 KPNA2 FOXM1 PRDM16 ATAD2 SGO1 NDC80 SLC2A1
